Paper: PMC9352865
Source: Rummagene, which extracts columns of genes from supplementary tables. Genes are given as human symbols even where the study used another organism, and not in the table's order.

Column: DataSheet_1.docx-0-Supplementary_Table_S1_Details_of_antibodies_used_for_multiplexed_immunofluorescence_and_immunohistochemical_staining
Caption: with a hard set medium. Details of the primary antibodies used are listed in **Supplementary Table S1**  Click here for additional data file
Genes (6): CD276, CD8A, TNFRSF4, VTCN1, CD274, CD68
